Source: Rummagene, which extracts columns of genes from supplementary tables. Genes are given as human symbols even where the study used another organism, and not in the table's order.

Genes (6): BRCA1, ATR, CDK12, ATM, PALB2, RAD51C
Column: cancers-15-04976.nxml--Altered_DDR_Gene_or_Protein
Caption: correlations identified between alterations in DDR genes or proteins and GC are summarized in **Table 1**  Correlations between altered DDR genes/proteins and GCBRCA1ATMATRPALB2RAD51CCDK12MRN

Paper: PMC10605360
